Gene lists read by software from the paper's tables and supplementary files (Rummagene). Names were converted to human gene symbols, whatever the organism studied; row order is not kept.

Genes (258): ACE ACE2 ADA ADAM17 AHSG ALB ANPEP ANXA11 ANXA2 ANXA5 APOA1 APOD APOE AQP1 ARF1 ATF2 BAD BAG3 BAK1 BAX BCL2 BCL2L1 BCL2L2 BECN1 BMP6 BST2 C8G CALM1 CANX CARD9 CASP3 CASP6 CASP8 CAT CBL CBLB CCL11 CCL2 CCL3 CCL4 CCL5 CCL7 CCND3 CCR1 CCR3 CCR5 CD14 CD151 CD209 CD34 CD3D CD3E CD3G CD4 CD40LG CD46 CD79A CD81 CDK4 CEACAM1 CEACAM3 CEACAM5 CHKB CLEC12A CLEC4D CLEC4M CP CREB1 CREBBP CRP CSF2 CST3 CTRL CTSB CTSL CXCL10 CXCL11 CXCL2 CXCL8 CXCL9 CXCR3 DEFB4A DPP4 DROSHA DUSP1 EEF1A1 EGFR EGR1 EIF2AK2 EIF2AK3 EIF2S1 EIF4E ERN1 EZR F10 F11 F8 FAH FCER2 FCGR2A FGF2 FOS FURIN G6PD GAPDH GPT GRB2 GZMA HAVCR1 HAVCR2 HELLS HFE HLA-A HLA-B HLA-C HLA-DRB1 HMOX1 HNRNPA1 HPGDS HSPA5 HSPB1 ICAM1 ICAM2 ICAM3 IFI27 IFIH1 IFITM1 IFITM2 IFITM3 IFNA1 IFNAR1 IFNB1 IFNG IFNL1 IL10 IL13 IL16 IL17A IL18 IL1A IL1B IL2 IL4 IL5 IL6 IRAK3 IRF1 IRF3 ISG15 ITGA1 ITGA5 ITGA6 ITGAL ITGB1 JAK1 KPNA2 KPNA4 KPNB1 LCK LCN1 LCN2 LMAN1 MAPK1 MAPK14 MAPK3 MAPK8 MAPKAPK2 MASP2 MAVS MBL2 MCL1 MX1 MYOM2 NFKB1 NLRP12 NMRAL1 NOS2 NOS3 NPM1 NPTX1 NUDT2 OAS1 OR8U9 PARP1 PCSK5 PHB2 PIK3C2A PIK3CA PIK3CB PIK3CD PIK3CG PIK3R1 PIK3R2 PLA2G4A PML POLD1 POU5F1 PPARG PPIA PRKCA PRKCB PRKCE PRKRA PRSS2 PSMC6 PTGS1 PTGS2 PYCARD RAPGEF3 RB1 RELA RELB RHOB RIGI RNASE3 RPS27A RUNX1 SERPINE1 SFTPD SH2D3A SLC17A5 SLC39A14 SLC40A1 SMAD3 SMAD7 SOCS3 SOD1 SPI1 SPIDR STAT1 STAT2 STAT6 STING1 SUMO1 TBK1 TF TFR2 TFRC TGFB1 TLR10 TMEM233 TMPRSS11A TMPRSS11D TMPRSS13 TMPRSS2 TNF TOLLIP TP53 TRAF3 TRAF6 TRIM25 TTR TXN UBB USP7 VAPA VCP VHL
Column: 13020_2020_360_MOESM5_ESM.xlsx-GeneCards-SearchResults-Table_S4_Candidate_targets_of_COVID-19
Caption: For disease target identification, 2**5**  Additional file 5: Table S4. Candidate targets of COVID-19

Genes (948): ABAT ABCB1 ABCC1 ABCC4 ABCG2 ACACA ACCS ACE ACE2 ACHE ACO2 ACP1 ACP3 ADAMTS2 ADCY10 ADCY2 ADH1A ADH1B ADH1C ADH4 ADH5 ADH6 ADH7 ADHFE1 ADIPOQ ADORA2B ADRA1A ADRA1B ADRA1D ADRA2A ADRA2B ADRA2C ADRB1 ADRB2 ADSL AHCY AHR AHSA1 AK1 AKR1B1 AKR1B10 AKR1C1 AKR1C2 AKR1C3 AKT1 AKT1S1 AKT2 AKT3 ALDH1A2 ALDH1B1 ALDH2 ALDH3A1 ALDH3A2 ALDH5A1 ALDH7A1 ALK ALOX12 ALOX15 ALOX5 ALPI ALPL ALPP AMD1 ANPEP AOC3 APAF1 APEX1 APOB APOE APP AR ARHGDIA ARSA ARSB ARSH ARX ASS1 ATF2 ATG4B ATIC ATP12A ATP1A1 ATXN1 ATXN2 ATXN3 ATXN7 AURKB AVPR2 AXL B4GALT7 BACE1 BAHD1 BAX BBOX1 BCHE BCL2 BCL2L1 BDNF BGN BHMT BHMT2 BIRC5 BLTP1 BMP2 BRK1 BTD BUB1 C3AR1 CA1 CA12 CA13 CA14 CA2 CA3 CA4 CA5A CA5B CA6 CA7 CA9 CALD1 CALM1 CAMK2B CAPN1 CAPN2 CASP1 CASP3 CASP4 CASP7 CASP8 CASP9 CAT CAV1 CBR1 CCK CCL2 CCNA2 CCNB1 CCND1 CCNT1 CCR3 CCR4 CD1C CD226 CD38 CD4 CD40LG CD81 CD99 CDC25A CDC25B CDC25C CDC42 CDH1 CDK1 CDK2 CDK4 CDK5 CDK5R1 CDK6 CDK9 CDKN1A CENPI CES1 CES2 CFDP1 CHDH CHEK1 CHEK2 CHRM1 CHRM2 CHRM3 CHRM4 CHRM5 CHRNA2 CHRNA7 CHUK CISD1 CLDN4 CLRN1 CNOT2 CNR1 CNR2 CNTN2 COL1A1 COL3A1 COMT COQ2 COQ6 CPA1 CPA3 CPB1 CPB2 CPT2 CREB1 CSF2 CSK CSNK2A1 CSNK2A2 CSNK2B CSPG4 CTBP2 CTDSP1 CTRB1 CTSB CTSC CTSD CTSK CTSS CXCL10 CXCL11 CXCL2 CXCL8 CXCR1 CXCR4 CYB5A CYCS CYP11A1 CYP17A1 CYP19A1 CYP1A1 CYP1A2 CYP1B1 CYP2A6 CYP2A7 CYP2B6 CYP2C19 CYP2C8 CYP2C9 CYP2D6 CYP2E1 CYP2S1 CYP2U1 CYP3A4 CYP46A1 CYP4F2 CYP4X1 CYP51A1 DAGLA DAPK1 DBH DCAF5 DCN DDAH1 DDC DDX24 DECR1 DFFA DFFB DGAT2 DIO1 DMGDH DNAJB1 DNASE1L3 DNM1 DNMT1 DNPEP DPP4 DPP7 DPP8 DPP9 DRD1 DRD2 DRD3 DRD4 DRD5 DSTN DUOX2 DUSP3 E2F1 E2F2 EBP ECE1 EEF2 EGF EGFR EIF2S1 EIF6 ELANE ELAVL1 ELK1 ENDOG ENPEP ENPP2 EP300 EPHA1 EPHA2 EPHA4 EPHA5 EPHA6 EPHA7 EPHA8 EPHB1 EPHB2 EPHB3 EPHX1 EPHX2 EPX ERAP1 ERAP2 ERBB2 ERBB3 ERCC1 ERCC4 ERCC5 ERN1 ESR1 ESR2 ESRRA ESRRB ESRRG F10 F2 F3 F7 FAAH FAAH2 FABP3 FABP4 FAP FARS2 FASN FDFT1 FDPS FEN1 FFAR1 FFAR2 FFAR4 FGF1 FH FLT3 FMOD FNTA FNTB FOLH1 FOS FOXP3 FPR1 FUT4 FUT7 FUT8 G6PD GABBR1 GABBR2 GABRA1 GABRA2 GABRA3 GABRA5 GABRA6 GABRB1 GABRD GABRQ GABRR1 GABRR2 GANAB GANC GATA1 GBA2 GCG GCLC GDI1 GFER GFPT1 GGH GGNBP2 GGPS1 GH1 GINS2 GJA1 GLO1 GLS GLS2 GLUL GNAI1 GNAI2 GNAI3 GNAT3 GNMT GNPAT GOT1 GOT2 GPBAR1 GPER1 GPR174 GPR34 GPR35 GPR84 GRB2 GRIA1 GRIA2 GRIA3 GRIA4 GRIK1 GRIK2 GRIK3 GRIK5 GRIN1 GRIN2A GRIN2B GRIN2C GRIN2D GRIN3A GRIN3B GRK6 GRM1 GRM3 GRM4 GRM5 GRM6 GRM8 GSK3B GSR GSS GSTA1 GSTA2 GSTA4 GSTK1 GSTM1 GSTM2 GSTP1 HAGH HAO1 HAS2 HBB HCAR2 HCK HDAC6 HDAC8 HDC HIBCH HIF1A HK2 HMGA1 HMGB1 HMGCR HMOX1 HRAS HRH1 HRH2 HRH4 HSD11B1 HSD11B2 HSD17B1 HSD17B11 HSD17B2 HSD17B3 HSD17B7 HSF1 HSP90AA1 HSPA1A HSPB1 HTR1A HTR2A HTR2B HTR2C HTR7 HTT HYI ICAM1 ICMT IFNG IGF1R IGF2 IGFBP3 IKBKB IL10 IL1A IL1B IL2 IL4 IL6 INSR ITIH4 JUN KCNA1 KCNA2 KCNA3 KCNA4 KCNA5 KCNA7 KCND3 KCNH2 KCNK10 KCNMA1 KCNN1 KCNN2 KCNN4 KCNQ1 KCNQ2 KCNQ4 KDM1A KDM1B KDM2A KDM3A KDM4A KDM4C KDM4E KDM5A KDM5C KDM6B KDM7A KDR KIF11 KIT KLF5 KLHDC2 KLK2 KLK7 KMO KRAS KYNU LAP3 LDHA LDHC LDLR LDLRAP1 LIG1 LNPEP LPAR1 LPAR2 LPAR3 LPAR4 LPAR5 LPAR6 LPL LPO LSS LTA4H LTB4R LYPLA1 LYPLA2 MAF MANBA MAOA MAOB MAP2 MAP2K1 MAP2K4 MAPK1 MAPK14 MAPK3 MAPK8 MAPK9 MAPT MAT1A MB MC4R MCCC2 MCL1 MDM2 MDM4 ME1 ME2 ME3 MECP2 MEFV MET METAP1 METAP2 METTL3 MGAM MGLL MIF MITF MLST8 MME MMP1 MMP12 MMP13 MMP2 MMP3 MMP8 MMP9 MPEG1 MPG MPO MSX1 MSX2 MTHFD2 MTHFD2L MTHFR MTNR1A MTNR1B MTOR MTR MTRR MTTP MYB MYC MYH6 MYL2 NAAA NAALAD2 NAE1 NCF1 NCOA1 NCOA2 NEK2 NEK6 NFATC1 NFATC2 NFE2L2 NFKB1 NFKBIA NIF3L1 NKX3-1 NLRP3 NMUR2 NNMT NOD1 NOS1 NOS2 NOS3 NOX4 NPC1L1 NPEPPS NQO1 NQO2 NR1H2 NR1H3 NR1H4 NR1I2 NR1I3 NR3C1 NR3C2 NR4A1 NR5A1 NRAS NTS NTSR1 NTSR2 NUAK1 NUF2 OCLN ODC1 OLR1 OPRD1 OPRK1 OPRM1 OR51E1 OTC OXER1 OXSM P2RY10 P4HA1 P4HA2 P4HB P4HTM PAFAH1B2 PAM PARP1 PAX8 PC PCNA PCOLCE PDCD4 PDE3A PDSS1 PDSS2 PDYN PFAS PFKFB1 PFKFB2 PFKFB3 PFKFB4 PFN1 PFN2 PGD PGF PGGT1B PGR PHF8 PIGT PIK3CG PIK3R1 PIM1 PIN1 PKN1 PLA2G10 PLA2G1B PLA2G2A PLA2G2C PLA2G4A PLA2G4B PLA2G4C PLA2G5 PLAT PLAU PLB1 PLCG1 PLK1 PLSCR1 PNLIP PNMA2 PNP POLA1 POLB POLH POLI POLK POLR1A POLR1C POLR2A POLR2B POLR2C POLR2F POLR3A PON1 PON2 PON3 POR PPARA PPARD PPARG PPIA PPIF PPM1B PPP1CB PPP3CA PRDM10 PRDX6 PRKCA PRKCB PRKCD PRKCE PRKDC PRR13 PRSS1 PRTN3 PSMD3 PTGER2 PTGER3 PTGER4 PTGES PTGFR PTGS1 PTGS2 PTK2 PTPN1 PTPN2 PTPN6 PTPN7 PTPRA PTPRC PTPRF PTPRS PXDN PXDNL PYGL PYGM QDPR RAB7A RABGGTA RABGGTB RAC1 RAD52 RAF1 RAPGEF1 RARA RARB RARG RASA1 RASSF1 RB1 RELA REN REXO4 RGS4 RIPK1 RNPEP RORA RORC RPLP2 RPS6KA3 RUNX1T1 RUNX2 RXRA RXRB S1PR1 S1PR2 S1PR3 S1PR4 S1PR5 SAE1 SARDH SCD SCN4A SCN5A SDHA SDHAF2 SDHB SDHC SDHD SELE SELP SERPINA6 SERPINB10 SERPINE1 SHBG SI SIGMAR1 SIM1 SIRT1 SIRT2 SIRT3 SIRT5 SKIC8 SLC13A2 SLC13A3 SLC14A2 SLC15A1 SLC15A2 SLC18A2 SLC1A1 SLC1A2 SLC1A3 SLC22A1 SLC22A11 SLC22A2 SLC22A3 SLC22A6 SLC22A8 SLC25A12 SLC25A13 SLC25A20 SLC29A3 SLC2A1 SLC2A2 SLC2A4 SLC47A1 SLC52A2 SLC5A1 SLC5A2 SLC5A4 SLC6A1 SLC6A11 SLC6A12 SLC6A13 SLC6A2 SLC6A3 SLC6A4 SLC7A11 SLC7A5 SLCO1B1 SLCO2A1 SLCO4C1 SLPI SMAD3 SNCA SNIP1 SOAT1 SOAT2 SOCS2 SOD1 SOD2 SORD SP1 SPHK1 SPP1 SPTLC1 SQLE SRD5A1 SRD5A2 SREBF1 SREBF2 SSU72 ST3GAL1 ST3GAL3 ST6GAL1 STAT1 STS SUB1 SUCNR1 SULT1A1 SULT1A2 SULT1E1 SUV39H1 SUV39H2 SYK TAAR1 TAF3 TARDBP TAS2R14 TAS2R31 TAS2R38 TASP1 TBXA2R TBXAS1 TCF20 TDP1 TDP2 TEP1 TERT TH THBD THRA THRB THUMPD1 TLR2 TLR9 TNF TNFRSF10A TNFRSF1A TNKS TNKS2 TOP1 TOP2A TP53 TPH1 TPI1 TPO TRPV1 TTL TTR TUBB1 TYR U2SURP UBA2 UCP1 UCP2 UCP3 UGCG UGT1A1 UGT1A10 UGT1A3 UGT1A7 UGT1A8 UGT1A9 UGT2B15 UGT2B7 UGT3A1 UNG USHBP1 VCAM1 VDR VEGFA VILL WDR5 WDR82 XDH XG XIAP XPO1 XRCC2 YARS1 YWHAG ZNF654 ZNHIT2
Column: 13020_2020_360_MOESM2_ESM.xlsx-Sheet1-Unnamed_2
Caption: databases were searched for candidate targets of active CDPF ingredients. After fishing for targets, 117**2**  Additional file 2: Table S2. Candidate targets of active ingredients in the CDPF

Genes (71): ACE ACE2 ANPEP APOE ATF2 BAX BCL2 BCL2L1 CALM1 CASP3 CASP8 CAT CCL2 CCR3 CD4 CD40LG CD81 CDK4 CREB1 CSF2 CTSB CXCL10 CXCL11 CXCL2 CXCL8 DPP4 EGFR EIF2S1 ERN1 F10 FOS G6PD GRB2 HMOX1 HSPB1 ICAM1 IFNG IL10 IL1A IL1B IL2 IL4 IL6 MAPK1 MAPK14 MAPK3 MAPK8 MCL1 NFKB1 NOS2 NOS3 PARP1 PIK3CG PIK3R1 PLA2G4A PPARG PPIA PRKCA PRKCB PRKCE PTGS1 PTGS2 RB1 RELA SERPINE1 SMAD3 SOD1 STAT1 TNF TP53 TTR
Column: 13020_2020_Article_360.nxml--Gene_symbol
Caption: For disease target identification, **2**  Potential targets of CDPF against COVID-19PTGS1PTGS2SMAD3HMOX1CSF2NOS2PPARGPIK3CGDPP4NOS3RELABCL2BAXTNFCASP3MAPK8STAT1ICAM1TTRF10EGFRBCL2L1FOSMAPK1IL10RB1IL6TP53CASP8SOD1PRKCAIL1BCCL2CXCL8PRKCBHSPB1IL2SERPINE1IFNGIL1APARP1CXCL11CXCL2CXCL10CD40LGPIK3R1MCL1IL4CREB1G6PDCATPLA2G4APRKCEMAPK3CALM1CD4MAPK14NFKB1ACECDK4CD81EIF2S1GRB2APOECCR3ACE2ANPEPERN1ATF2CTSBPPIA

Genes (111): ACE ACHE ACP1 ADH1C ADRA1A ADRA1B ADRA1D ADRB1 ADRB2 AKR1C3 ALDH2 ALPL AR BCHE CA13 CA4 CA5B CASP7 CASP8 CASP9 CAT CCNA2 CDK2 CES1 CES2 CHEK1 CHRM1 CHRM2 CHRM3 CHRM4 CHRM5 CHRNA7 CISD1 CNR2 CREB1 CYP19A1 CYP1A1 CYP2A6 CYP2C19 CYP2D6 CYP3A4 CYP51A1 DRD2 DRD3 EPHX1 ERAP1 F3 G6PD GABRA1 GABRA2 GABRA3 GABRA5 GABRR1 GBA2 GRIA2 GSK3B HMGCR HSD11B1 HSP90AA1 HTR1A HTR2A HTR2C IL6 KLF5 KLK2 LTA4H MAOB MAPK14 MAPK3 MAPK8 NAE1 NCOA1 NCOA2 NFATC1 NFKB1 NOS1 NOS2 NOS3 NR1H4 NR1I2 NR3C1 NR3C2 OPRD1 OPRM1 PDE3A PGF PGR PIN1 PLAU POLB POLK PON1 PPARG PTGES PTGS1 PTPN1 PTPN2 PTPN7 RAD52 RELA SIGMAR1 SLC6A12 SLC6A2 SLC6A3 SLC6A4 SRD5A2 TAS2R31 TOP2A TP53 UGT1A1 UGT1A3
Column: 13020_2020_360_MOESM3_ESM.xlsx-venn_result22994-Unnamed_2
Caption: details of the Venn diagram are provided in text form in the Additional file **3**  Additional file 3: Table S3. The text results details of the Venn diagram

Paper: PMC7391051
